Paper: PMC9283271
Source: Rummagene, which extracts columns of genes from supplementary tables. Genes are given as human symbols even where the study used another organism, and not in the table's order.

Column: v1.xml-Table2-Gene
Genes (7): CHD7, KRT31, LRP5, NUMA1, PSME3IP1, TUBGCP3, XKR4

Column: v1.xml-Table3b-Gene
Genes (6): AGRN, COL4A1, PAX6, USP38, WASHC5, WNK4
